Paper: PMC7308803
Gene lists read by software from the paper's tables and supplementary files (Rummagene). Names were converted to human gene symbols, whatever the organism studied; row order is not kept.

Column: mmc1.csv--GENE
Caption: Supplementary Table 1
Genes (947): AATF ABCA1 ABCA3 ABCA5 ABCA7 ABCB10 ABCG1 ABI1 ABL1 ABR ACAA2 ACSL3 ACTB ACTG1 ACTR2 ACTR3 ADAM8 ADARB2 ADNP2 AGMAT AGRN AGT AGTR1 AHRR AIM2 ALDH1L2 ALOX15B ANKFY1 APBB1 APLNR APOA1 APOA2 APOA4 APOA5 APOB APOBR APOC1 APOC2 APOC3 APOE APOF APOH APOL1 APOM APPL2 ARF1 ARK2C ARK2N ARPC1A ARPC1B ARPC2 ARPC3 ARPC4 ARPC4-TTLL3 ARPC5 ARRB2 ATP2A3 ATP5F1A ATP9B ATRN AVP AXIN1 B4GALNT2 B4GALNT3 BAIAP2 BASP1 BAX BCAR1 BCHE BCL10 BCL2 BCL2L12 BCL2L14 BEND7 BICRA BIN1 BIRC2 BIRC3 BLK BORCS5 BPHL BRD9 BRK1 BRSK2 BTBD18 BTN3A1 BTRC C18orf21 C18orf32 C1QA C1QB C1QBP C1QC C1R C1RL C1S C2 C3 C3AR1 C3orf22 C4A C4B C4BPA C4BPB C5 C5AR1 C5AR2 C6 C6orf15 C7 C8A C8B C8G C9 CACNA1C CACNB3 CAMK1D CAPN2 CAPN8 CAPZB CARD11 CARD9 CASP8 CASZ1 CBARP CCDC77 CCHCR1 CD14 CD180 CD19 CD209 CD247 CD28 CD36 CD38 CD3E CD3G CD4 CD46 CD55 CD79A CD79B CD81 CD86 CDC42 CDSN CDYL CELA3A CELF4 CETP CFAP251 CFAP53 CFB CFD CFH CFHR1 CFHR5 CFI CHCHD6 CHD6 CHN2 CHUK CLEC4A CLEC4C CLEC4D CLEC4E CLEC6A CLEC7A CLP1 CLPTM1L CLSTN1 CLU CLUL1 CNDP1 CNDP2 CNOT12 CNOT2 CNPY3 CNTF CNTN6 COLEC10 COLEC11 COLEC12 CPM CR1 CR2 CREBBP CRHR2 CRIM1 CRK CRLF1 CSK CSMD1 CSMD3 CSNK1E CSNK2A1 CTBP1 CTDP1 CTIF CTLA4 CTNND1 CTNND2 CTSB CTSK CTSL CTSS CUL1 CXCL16 CXXC1 CYFIP1 CYFIP2 CYLD DAB2 DAGLA DAZAP1 DCC DDR1 DEAF1 DENND1B DGAT1 DGKB DHX33 DIP2C DLGAP1 DLGAP2 DMBT1 DMRT1 DNAAF5 DNAAF9 DNAH5 DNAJC16 DNHD1 DOC2B DOCK1 DOCK2 DOCK8 DPP9 DPYD DTNA DTX4 DUSP22 DYM DYRK1A EHD2 EIPR1 ELMO1 ELMO2 ELOA2 ELP2 EMILIN3 EP300 EPG5 ERC1 ERICH1 FAABTP FADD FADS1 FADS2 FAM111A FAM111B FAM20C FBLL1 FBLN2 FBXL7 FBXO25 FBXW11 FCER1G FCGR2A FCGR3A FCN1 FCN2 FCN3 FERMT1 FEZ2 FFAR2 FGR FHOD3 FKBP14 FKBP1A FKBP4 FLOT1 FLOT2 FNDC9 FPR1 FPR2 FPR3 FSTL3 FYN GALNT1 GALR1 GARIN3 GATA3 GATD1 GGCT GLCCI1 GLRB GLYAT GLYATL1 GLYATL1B GLYATL2 GNAT3 GPIHBP1 GPLD1 GPR108 GPR32 GPR33 GRAP2 GRB2 GRIA2 GSAP GTF2H4 GUCY2D HAP1 HAUS1 HAVCR2 HBE1 HCK HDLBP HLA-DPA1 HLA-DPB1 HLA-DQA1 HLA-DQA2 HLA-DQB1 HLA-DQB2 HLA-DRA HLA-DRB1 HLA-DRB5 HLF HMGB1 HPR HRAS HS3ST3A1 HS3ST4 HSBP1L1 HSP90AA1 HSP90AB1 HSP90B1 HSPD1 HSPE1 HSPE1-MOB4 HTR2B ICAM2 ICAM3 IER3 IER3IP1 IFFO1 IFI16 IFIH1 IFNG IGF1 IGF2BP1 IGLL1 IGLL5 IKBKB IKBKE IL15RA IL20RB IL32 INMT INO80C INPP5D INSYN2A INSYN2B IQSEC1 IRAK2 IRAK3 IRAK4 IRF3 IRF7 ITCH ITGAE ITGAM ITGB2 ITK ITPR1 JMJD1C KATNAL2 KAZN KCNA10 KCNA2 KCNA6 KCNG2 KCNMB3 KCNQ1 KCNS3 KIAA0753 KIAA1328 KLHL21 KLHL6 KLRC4 KLRC4-KLRK1 KLRD1 KRAS KRT1 L3MBTL4 LAMTOR5 LAT LAT2 LAX1 LBP LCAT LCK LCP2 LDLR LGMN LGR5 LIME1 LIMK1 LIPC LIPG LMTK1 LOXHD1 LPA LPCAT1 LPIN3 LPL LPXN LRRC10B LRRC55 LRRTM3 LSM14A LSR LTBR LUC7L LUZP2 LY96 LYN MADCAM1 MAFF MALT1 MAP2K6 MAP3K1 MAP3K7 MAPK1 MAPK3 MAPK4 MAPKAPK2 MAPKAPK3 MAPRE2 MARCO MASP1 MASP2 MATN3 MAVS MBD1 MBL2 MBP MDC1 MDM2 ME2 MED11 MED19 MED7 MEF2C METTL25 MEX3C MEX3D MGAT4C MICALL2 MICB MICOS10 MINDY4 MMD MMP26 MNDA MOB4 MOCOS MORN1 MPEG1 MPO MRO MRPL16 MRPS17 MSLN MSR1 MTTP MTURN MUC21 MUC22 MUC6 MUCL3 MYD88 MYH2 MYL12A MYL12B MYO10 MYO1C MYO1F MYO1G MYO5B MYOM1 MYRF MYT1L NAGPA NCK1 NCKAP1 NCKAP1L NCKIPSD NEDD9 NFAM1 NFATC1 NFATC2 NFIC NFKB1 NFKBIA NFKBIZ NINJ2 NIPSNAP2 NLRC4 NOD1 NOD2 NOL4 NOP53 NOPCHAP1 NR1H4 NR4A3 NRAS NRBF2 NRDE2 NRM NRSN2 NTS NUP107 NUP133 NXN OR10Q1 OR10V1 OR10W1 OR1S1 OR1S2 OR4D10 OR4D11 OR4D6 OR4D9 OR51B2 OR51B4 OR51B5 OR51B6 OR52E4 OR52E5 OR52E6 OR52E8 OR52N1 OR52N2 OR52N4 OR52N5 OR56B1 OR5A1 OR5A2 OR5AN1 OR5B12 OR5B17 OR5B2 OR5B3 OR6Q1 OR9I1 OR9Q1 OR9Q2 OSBP OVCH2 P2RX1 P2RX3 PAG1 PAK1 PAK2 PANK2 PANK3 PARD6G PATL1 PCYOX1 PDAP1 PDE4B PDE4D PDGFC PDPK1 PEDS1-UBE2V1 PEX3 PGLYRP1 PGLYRP2 PGLYRP3 PGLYRP4 PHACTR1 PHF13 PHRF1 PIAS2 PICALM PIK3AP1 PIK3C3 PIK3CA PIK3CB PIK3CD PIK3R1 PIK3R4 PLA2G2A PLA2G5 PLA2G6 PLA2G7 PLAGL2 PLCG1 PLCG2 PLD2 PLEKHA1 PLEKHA8 PLEKHG4B PLTP PLXNA1 PON1 POU5F1 PPFIA2 PPIF PPP1R18 PPP2R2A PRAG1 PRDM16 PRG3 PRKACA PRKACB PRKACG PRKAR1B PRKCB PRKCD PRKCE PRKCQ PRKCZ PRKD2 PROK1 PRR15 PRR20G PRR23E PRSS57 PSEN1 PSMA1 PSMA2 PSMA3 PSMA4 PSMA5 PSMA6 PSMA7 PSMA8 PSMB1 PSMB10 PSMB11 PSMB2 PSMB3 PSMB5 PSMB6 PSMB7 PSMB8 PSMB9 PSMC1 PSMC2 PSMC3 PSMC4 PSMC5 PSMC6 PSMD1 PSMD11 PSMD12 PSMD13 PSMD14 PSMD2 PSMD3 PSMD4 PSMD5 PSMD6 PSMD7 PSMD8 PSME1 PSME2 PSME3 PSME4 PSMF1 PSMG4 PSORS1C1 PSORS1C2 PSTPIP2 PTAFR PTBP2 PTDSS2 PTEN PTGR3 PTK2 PTPN6 PTPRB PTPRC PTPRD PTPRJ PTPRM PTPRR PTPRS PTPRT PUM2 PYCARD RAB11FIP3 RAB21 RAC1 RAD52 RAF1 RAP1B RARS1 RASSF9 RBCK1 RBFA RBFOX1 RBM15 REEP3 REG3G RELA RELB RERE RFTN1 RFTN2 RFX3 RGCC RIGI RIPK1 RIPK2 RIT2 RNF212 RNF24 RNF31 ROCK2 RPH3AL RPL17 RPL17-C18orf32 RPRD1A RPS27A RPS6KA5 RTN4RL2 S100B SAA1 SAA2 SAA2-SAA4 SALL3 SATB1 SAXO4 SBF2 SCARB1 SCRN1 SDK1 SELENOH SELENOW SEMA6B SERPING1 SETBP1 SFTA2 SGCZ SHB SI SIGLEC15 SIN3A SKA1 SKAP1 SKAP2 SKI SKOR2 SKP1 SLA2 SLC12A4 SLC14A1 SLC14A2 SLC16A4 SLC22A23 SLC23A2 SLC26A5 SLC35E3 SLC39A6 SLC41A2 SLC43A1 SLC43A3 SLC66A2 SLIT3 SLITRK3 SMAD2 SMAD4 SMAD7 SMIM21 SMOX SMTNL1 SNCA SNF8 SNTG2 SNX9 SOAT1 SOAT2 SORL1 SOX12 SPATA21 SPC24 SPDL1 SPEM3 SPG21 SPPL3 SRC SRD5A1 SSRP1 ST3GAL6 ST8SIA5 STING1 STK11 STX3 SUMF1 SUMO4 SUSD4 SYK SYN2 SYT4 SYT7 TAB1 TAB2 TAF5L TANK TAP1 TAS1R1 TBC1D15 TBC1D5 TBK1 TCF19 TEC TENM2 TENT4A TGIF1 THAP2 THEMIS THEMIS2 THOC1 THY1 TICAM1 TICAM2 TIGAR TIMM10 TIRAP TLR1 TLR10 TLR2 TLR3 TLR4 TLR5 TLR6 TMED10 TMEM102 TMEM258 TMEM74B TNFAIP3 TNFRSF21 TNIP1 TNIP2 TNIP3 TOP1 TP53BP2 TP73 TPGS2 TPH2 TPPP TPRX1 TPTEP2-CSNK1E TRAF3 TRAF6 TRAT1 TRHDE TRIB3 TRIL TRIM22 TRIM5 TRPM5 TSHZ1 TSPAN8 TSSC4 TTLL10 TTYH3 TUBB TUBB8B TXK TXNL4A TXNRD3 UBC UBE2D1 UBE2D2 UBE2D3 UBE2L6 UBE2N UBE2Z UHRF1 UMAD1 UNC93B1 UQCC6 URB2 USP47 VARS2 VAV1 VAV2 VAV3 VLDLR VPS53 VWA5B1 WASF2 WASHC4 WASL WIPF1 WIPF2 WIPF3 WNK1 WWC1 YES1 YPEL4 ZAP70 ZBTB12 ZBTB48 ZBTB7C ZCCHC24 ZDHHC5 ZFC3H1 ZHX3 ZMIZ1 ZMYND11 ZMYND15 ZNF107 ZNF117 ZNF136 ZNF138 ZNF20 ZNF236 ZNF24 ZNF273 ZNF396 ZNF397 ZNF407 ZNF433 ZNF439 ZNF440 ZNF441 ZNF491 ZNF516 ZNF577 ZNF625 ZNF69 ZNF713 ZNF718 ZNF721 ZNF732 ZNF763 ZNF823 ZNF844 ZNF878 ZNRF2 ZPLD1 ZSCAN30
